Paper: PMC5884183
Gene lists read by software from the paper's tables and supplementary files (Rummagene). Names were converted to human gene symbols, whatever the organism studied; row order is not kept.

Column: main.nxml--Gene
Caption: mutations, 19 missense mutations, 2 splice site mutations, and 4 small coding insertions/deletions (indels) (**Table 3**)  Non-Silent Somatic Mutations Identified in 12 Malignant MesotheliomasAPCATRBAP1CREBBPCUBNDICER1DLC1FGFR1FGFR4GNASIGF1RKMT2DNF1NRASPAK7PATZ1PBRM1PTCH1ROBO2TP53PREX2KDM5CEGFR
Genes (23): APC, ATR, BAP1, CREBBP, CUBN, DICER1, DLC1, EGFR, FGFR1, FGFR4, GNAS, IGF1R, KDM5C, KMT2D, NF1, NRAS, PAK5, PATZ1, PBRM1, PREX2, PTCH1, ROBO2, TP53

Column: mmc4.xls-GISTIC_AMP-9q34_12
Caption: 2 amplified (9q34.12 and 17q21.3) and 1 deleted (9p21.3) regions (q-value <0.25; Figure 3, **Supplementary Table 3**)  Supplementary Table 3GISTIC results
Genes (17): ABL1, AIF1L, CFAP77, FAM78A, FIBCD1, LAMC3, MED27, NTNG2, NUP214, PLPP7, POMT1, PRRC2B, QRFP, RAPGEF1, SETX, TTF1, UCK1

Column: mmc4.xls-GISTIC_AMP-17q21_33
Caption: 2 amplified (9q34.12 and 17q21.3) and 1 deleted (9p21.3) regions (q-value <0.25; Figure 3, **Supplementary Table 3**)  Supplementary Table 3GISTIC results
Genes (25): ABCC3, ACSF2, ANKRD40, ANKRD40CL, CACNA1G, CHAD, COL1A1, EME1, EPN3, ITGA3, LRRC59, LUC7L3, MRPL27, MYCBPAP, PDK2, PPP1R9B, RSAD1, SAMD14, SGCA, SPAG9, SPATA20, TMEM92, TOB1, WFIKKN2, XYLT2

Column: mmc4.xls-GISTIC_DEL-9p21_3
Caption: 2 amplified (9q34.12 and 17q21.3) and 1 deleted (9p21.3) regions (q-value <0.25; Figure 3, **Supplementary Table 3**)  Supplementary Table 3GISTIC results
Genes (46): ACER2, ADAMTSL1, C9orf72, CAAP1, CDKN2A, CDKN2B, CNTLN, DENND4C, DMRTA1, ELAVL2, EQTN, FOCAD, HACD4, HAUS6, IFNA1, IFNA10, IFNA13, IFNA14, IFNA16, IFNA17, IFNA2, IFNA21, IFNA4, IFNA5, IFNA6, IFNA7, IFNA8, IFNB1, IFNE, IFNK, IFNW1, IFT74, KLHL9, LRRC19, MLLT3, MOB3B, MTAP, PLAA, PLIN2, RPS6, RRAGA, SAXO1, SH3GL2, SLC24A2, TEK, TUSC1

Column: mmc2.xls-Sheet1-ABCB1
Caption: We performed targeted capture sequencing (OncoPanel v2, OPv2; **Supplementary Table 1**)  Supplementary Table 1Gene names for targeted capture panel
Genes (502): ABCC2, ABCC4, ABCG2, ABI1, ABL1, ABL2, ACKR3, ACSL3, ACSL6, ACVR1B, ADAMTSL3, ADGRL2, ADGRL3, AFAP1, AFDN, AFF1, AFF3, AFF4, AGTR1, AGTRAP, AKT1, AKT2, AKT3, ALK, ALOX12B, AMER1, ANXA7, APC, AR, ARAF, ARHGAP26, ARID1A, ARID2, ARID5B, ARNT, ASCL1, ASXL1, ATIC, ATM, ATP8B1, ATR, ATRX, AURKA, AURKB, AURKC, AXIN1, AXIN2, AXL, BAP1, BCL2, BCL2L1, BCL6, BCR, BIRC2, BIRC3, BLM, BMPR1A, BMX, BNC2, BRAF, BRCA1, BRCA2, BRIP1, BUB1, BUB1B, CACNA1B, CAMK1D, CARD11, CARS1, CAV1, CBFB, CBL, CBLB, CBLC, CCDC6, CCND1, CCND2, CCND3, CCNE1, CCNL1, CD79A, CD79B, CDC42EP1, CDC73, CDH1, CDH2, CDK12, CDK4, CDK6, CDK8, CDKN1A, CDKN1B, CDKN2A, CDKN2B, CDKN2C, CDX1, CEBPA, CHEK1, CHEK2, CHUK, CIC, CLP1, CLTC, CLTCL1, CNBP, COL1A1, CRCT1, CREBBP, CRKL, CRLF2, CRTC1, CSF1R, CTNNA1, CTNNB1, CUBN, CYLD, CYP1B1, CYP2C19, CYP2C8, CYP2D6, CYP3A4, CYP3A5, DAXX, DBN1, DDB2, DDIT3, DDR1, DDR2, DDX5, DDX6, DICER1, DIS3, DLC1, DNMT1, DNMT3A, DOT1L, DPYD, EGFR, EP300, EPHA1, EPHA3, EPHA4, EPHA5, EPHA7, EPHA8, EPHB1, EPHB4, EPHB6, ERBB2, ERBB3, ERBB4, ERBIN, ERC1, ERCC2, ERCC3, ERCC4, ERCC5, ERCC6, ERG, ESR1, ESR2, ESRP1, ETV1, ETV4, ETV5, ETV6, EWSR1, EXT1, EXT2, EZH2, FANCA, FANCB, FANCC, FANCD2, FANCE, FANCF, FANCG, FANCI, FANCL, FANCM, FAS, FBXO31, FBXW7, FCGR3A, FCHSD1, FCRL4, FES, FGFR1, FGFR2, FGFR3, FGFR4, FH, FHIT, FKBP9, FLCN, FLNB, FLT1, FLT3, FLT4, FOXA1, FOXL2, FOXO1, FOXO3, FOXO4, FSCB, FUBP1, FYN, GATA1, GATA2, GATA3, GATA4, GATA6, GMPS, GNA11, GNAQ, GNAS, GOPC, GPC3, GSTP1, GUCY1A2, HGF, HIF1A, HIP1, HLA-A, HLA-DRB1, HNF1A, HNF1B, HRAS, HSP90AA1, HSP90AB1, IDH1, IDH2, IGF1R, IGF2, IKBKE, IKZF1, IL21R, IL6ST, IL7R, INPP4B, ITK, ITPA, JAK1, JAK2, JAK3, JUN, KAT6A, KDM5C, KDM6A, KDR, KDSR, KEAP1, KIAA1549, KIT, KLF6, KMT2A, KMT2C, KNL1, KRAS, LAMA5, LCK, LIFR, LMO1, LRP1B, LRP2, LYN, MAGI1, MAGI2, MAGI3, MALT1, MAML2, MAN1B1, MAP2K1, MAP2K2, MAP2K4, MAP3K1, MAP3K5, MAP3K7, MAP3K8, MAP3K9, MAPK1, MAPK3, MCL1, MDM2, MDM4, MED12, MEN1, MET, MITF, MLH1, MLLT11, MMP11, MMP14, MMP2, MMP24, MMP26, MMP27, MMP28, MMP8, MNX1, MPL, MRE11, MSH2, MSH6, MSN, MTHFR, MTOR, MTUS2, MUC2, MUTYH, MYC, MYCL, MYCN, MYD88, MYH1, MYH11, MYH9, NBN, NCKIPSD, NF1, NF2, NFE2L2, NFKB1, NFKBIA, NKX2-1, NLRP2, NOTCH1, NOTCH2, NOTCH3, NOTCH4, NPM1, NQO1, NRAS, NRP2, NSD1, NTRK1, NTRK2, NTRK3, PAFAH1B2, PAK5, PALB2, PATZ1, PAX5, PBRM1, PDGFC, PDGFRA, PDGFRB, PDPK1, PER1, PFAS, PHF6, PHOX2B, PIK3CA, PIK3CG, PIK3R1, PIM1, PKDCC, PKHD1, PLA2G2D, PML, PMS1, PMS2, PNRC1, PPARG, PPP2R1A, PRDM1, PREX2, PRF1, PRKAR1A, PRKCI, PRKDC, PRKN, PRRX1, PSIP1, PTCH1, PTEN, PTK2B, PTPN11, PTPRD, RABEP1, RAD51B, RAF1, RANBP2, RARA, RB1, REL, RET, RHOH, RICTOR, RIPK1, RIPK2, RIPK3, RIPK4, RNF213, ROBO1, ROBO2, ROS1, RPN1, RPTOR, RUNX1, RUNX1T1, RUNX3, SBDS, SDHAF2, SDHB, SDHC, SDHD, SEC31A, SEPTIN5, SEPTIN9, SETD2, SF3B1, SGK1, SGK3, SH2B3, SH3GL1, SIL1, SIX4, SLC19A1, SLC22A2, SLC67A1, SLC8A1, SLCO1B3, SMAD2, SMAD3, SMAD4, SMARCA4, SMARCB1, SMO, SOCS1, SOD2, SOX2, SP3, SPARC, SPECC1, SPTAN1, SRC, SRGAP3, STIL, STK11, SUFU, SULT1A1, SYK, SYNE1, SZRD1, TARBP2, TBK1, TBX22, TCF4, TCF7L2, TEC, TENT5C, TERT, TET1, TET2, TET3, TFDP1, TFG, TFRC, TGFBR2, TIAM1, TMPRSS2, TNFAIP3, TNFRSF11A, TNFRSF14, TOP1, TP53, TP63, TP73, TPM4, TPMT, TRAF2, TRAF5, TRIM24, TRIM62, TSC1, TSC2, TSHR, TTLL7, TYMS, UGT1A1, UMPS, VHL, VPS50, VTI1A, VTI1B, WAS, WRN, WT1, XPA, XPC, XPO1, YAP1, ZBED1, ZBED2, ZBED3, ZBED4, ZBTB16, ZFP36L1, ZIC4, ZMYM2, ZNF668
